Source: Rummagene, which extracts columns of genes from supplementary tables. Genes are given as human symbols even where the study used another organism, and not in the table's order.

Genes (228): PTPN9, KCNH7, H3-3B, RORA, RXRG, GUCY2F, CAMKK2, GDAP2, ETF1, SLC12A6, SRPRA, FRAT2, FLCN, MAF1, SBK1, DMRT3, LIG4, SPR, PPARG, ZNF177, SVEP1, ZFAND6, BTG2, DAZAP1, EEF1A2, SLK, ABCA5, PPP2R1A, PDE4D, TMEM59, CRISP2, ADCY8, BAG6, DUSP22, SYNCRIP, PRKACA, MOB4, SYT11, EEF1D, PABPN1, SV2B, QSER1, TARDBP, INPP5E, CELF4, NPDC1, SLC22A5, SRRM2, CPLX1, PPP3R1, PALS1, PPP2R3A, NRXN3, PRKCB, RERG, GRK3, CLTA, HMGB1, EGR3, RAPSN, NGB, DYNLL2, SCG5, MXI1, PCBP3, VAMP2, CBL, CHD3, RAB3GAP2, DUSP7, PRKAR2A, SYT12, LDLR, IGSF9, RGS7, CDK5R1, CACNA1C, TENM3, AUP1, TOB2, CIDEB, GABRB1, RER1, ZNF362, PSMC5, PRPF40A, ASCC1, RRM2, ZCRB1, MICAL3, AMPD2, ITPR1, RTF1, SYT1, CALM1, GSTO1, EEF1G, RRP7A, NR1H3, PPME1, DNAJB2, DUOXA1, SLC1A2, IPCEF1, TMEM38A, FAM151B, ATP6V0E2, CCDC74A, TIMM22, DPP10, ALDH3B1, ACIN1, OSBPL8, TMEM42, ZUP1, LANCL2, CDKL4, PLCB3, SEPTIN4, DRD1, GNG13, SHOC2, GABBR1, THAP9, UBALD2, KIF1A, NPC1, TIAM2, HTR4, TMEM35A, SLC2A1, FLOT1, CAMK2D, PRRC2A, GPX4, DLG1, FCHSD2, RPL5, NBEA, LAS1L, FARP1, RIMS2, SLC5A7, CHAT, SLIT3, RAB3C, SLC30A7, PDCD6, SYNGR2, THAP4, CRIM1, CD22, INPP1, MARCHF1, JOSD2, SCOC, OBSCN, PHACTR1, RASGRF1, FBXO33, TRAK1, DYNC1I2, CACNB2, SCHIP1, SYT9, GSK3B, CSNK1G3, DAB2IP, BAIAP3, HPS1, MYH10, GLRA1, POSTN, LCOR, ZNF711, MCRIP2, ANK2, ATP6V1E1, NPL, KCND3, SMPDL3B, PPP1CB, RTN4, PDE7A, STMN4, YTHDC1, IRF2BP2, COIL, FAM120A, PDE2A, DYNC1H1, SLC16A12, CACNG5, RAC1, DLG5, SPOP, EIF3C, DAP, APLP2, SLC25A12, ATP2B3, RAB2A, PTN, TIA1, CCDC51, MEF2C, TNIK, SLC18A3, NEURL2, AJM1, PPM1A, ADAM10, DPEP1, PUM2, CADPS, FAM13A, ALDOA, GPR158, CDK14, FKBP1B, ZNF287, HPSE, AGPAT1, YWHAE, GLRX2, VPS18, MPP7, SCAMP1
Column: aba9869_Table_S3.xlsx-1-Unnamed_7
Caption: aba9869_Table_S3.xlsx

Genes (210): CPEB2, THAP2, ZNF287, DLG5, TAF3, PTN, YWHAE, GPX4, SLC16A12, TOB2, HSPA8, GLRA1, MARCHF1, EEF1D, KCND3, SLK, LZIC, CRYAB, AFF3, PPP2R3A, QSER1, RIMS2, PTPN9, LOC102724594, SCHIP1, CACNG5, MCRIP2, DPP10, ENOPH1, PRP4K, LCOR, ZNF177, GARNL3, HTR4, YTHDC1, MEF2C, LIG4, GRK3, ATP2C1, MPP7, CDKL4, ARHGAP35, CPLX1, HPSE, PCBP3, ZNF362, CD22, RAB3C, GUCY2F, SYNE1, DUOXA1, NRG2, EIF3C, EEF1A2, PPM1A, INPP1, U2SURP, THAP9, APLP2, PLD6, LMO1, MOB4, SRRM2, CUL3, RAPSN, SYAP1, PSMB4, CACNA1C, FLCN, RER1, FAM151B, GDAP2, GABRB1, CACNB2, MXI1, CCDC186, CDK5R1, TMEM42, CAMK2D, DMRT3, SPR, SRSF4, MADD, DRD1, MAF1, FARP1, SYT12, IRF2BP2, CELF4, NGB, NAV3, AJM1, OSBPL8, ANK2, CADPS, UBR4, PHACTR1, RAB2A, SMC6, SLC18A3, PRKACA, ATP2A1, NPC1, CLASP1, THAP4, FCHSD2, CHAT, FAXC, FBXL16, PPP1CB, FKBP1B, NCOA2, KIF1A, SCOC, PLCB3, CSNK1G3, JOSD2, SLC6A1, ERCC3, CIDEB, PRKCB, DYNC1H1, PPARG, DPEP1, PDCD6, PDE4D, SPOP, ACIN1, PRKAR2A, SHOC2, TARDBP, PALS1, TRA2B, SVEP1, MEX3A, SLC30A7, SYNGR2, PRPF40A, GATAD2A, SLC1A2, VAMP2, FAM120A, REEP5, CHD3, DDX3X, VPS18, ADCY8, KTN1, RLF, DAZAP1, SLC5A7, CBL, SBK1, FBXO33, SYT16, NPL, CALM1, LDLR, SYT9, SRRM1, RAC1, PUM2, H3-3B, SV2B, YWHAZ, TNRC6C, ATP2B3, TMEM59, PTK2, RGS7, BSG, GNG13, SNRNP70, FAM135A, NRXN3, AGPAT1, NACA, TIA1, ASCC1, RASGRF1, PRRC2A, RTN4, KCNH7, OBSCN, DAB2IP, RHOA, TNIK, SYT11, PPP3R1, SLC22A5, ADAM10, UBALD2, FLOT1, SMPDL3B, CRIM1, DDR2, FRAT2, NBEA, TMEM35A, RXRG, PPME1, TMEM38A, GPR158, GSK3B, MAP2K1, BTG2, SRPRA, TIAM2, SPEN, ITPR1
Column: aba9869_Table_S3.xlsx-2-Unnamed_7
Caption: aba9869_Table_S3.xlsx

Genes (111): ADCY8, CRIM1, NPL, SLC1A2, APLP2, PRKAR2A, RPP21, GSK3B, THAP4, SBK1, LOC102724594, ZNF800, PUM2, CELF4, RBM4, SRSF4, SLC5A7, MSI2, TIGD1, SPOP, SCOC, PRKCB, SRRM1, BTG2, SLC22A5, TIMM17B, ACIN1, SESN1, PCBP3, VAMP2, MKNK1, U2SURP, RNASEH1, HSP90AA1, DYNLRB2, EIF2S2, MADD, AGGF1, GRK3, MOV10L1, TAF3, CUL3, SLC25A6, BZW2, STX12, SPEN, RIF1, COIL, RPS3A, STXBP5, DNAJB4, SEMA6D, GARNL3, ZCRB1, METAP2, AHSA1, RBMS1, HNRNPD, CPLX1, CRYAB, NKAPD1, RNPS1, DYNC1I2, TOB2, H3-3B, CSNK1G3, QSER1, FAM151B, ARGLU1, RRP7A, CHD3, DHFR, PPP1CB, RPL14, DPP10, TOP1, RASGRF1, EID3, ABI2, GPR158, CTBP2, GDAP2, AFDN, DDX3X, TRIP4, SMC6, C1orf50, NAA20, FCHSD2, DYNLT2B, CACNA1C, NBEA, MANBAL, PRKACA, HMGB1, CCDC186, THAP2, DHPS, GNB1L, JARID2, ASCC1, UNC13A, DRD1, YBX1, PRPF40A, FKBP1B, NPM1, NAV3, TNIK, MRPL52, SH2D5
Column: aba9869_Table_S3.xlsx-3-Unnamed_7
Caption: aba9869_Table_S3.xlsx

Genes (116): DUOXA1, RPS27L, SLC1A2, THAP4, TMEM214, THAP2, YBX1, DNAJB4, DPP10, ASCC1, GNG13, RPL10A, SLC16A12, API5, ZNF287, RPP21, RPS21, RPS10, GPX4, CCDC186, NKAPD1, FAM32A, NPL, CRYAB, EIF3E, POLR2H, CNBP, FAM13A, SLC25A6, ZNF800, HMGB1, PRKACA, CDKL4, LOC102724594, TARDBP, EIF2S2, CACNA1C, APLP2, NPM1, PPARG, GPR158, RPL18A, FUT2, RPL37, RNPS1, DYNLT2B, APRT, AHSA1, RBM4, CSNK1G3, CRIM1, FKBP1B, RPL17-C18orf32, BORCS7, EID3, ANP32A, QSER1, BRD7, H3-3B, COIL, TMEM200A, PRP4K, ABI2, SRSF7, SLC5A7, FAM151B, RACK1, RPL36AL, CDK5R1, STOM, RPL31, SNRNP70, HSPE1, ADK, EEF1B2, POLR2G, RPL6, DSCAM, RPS3A, RPS4X, SEMA6D, GSTO1, RBM14, PRKAR2A, SFT2D2, NRM, CHD3, RAE1, RPL10, NAV3, SETMAR, SRSF4, DHFR, DESI1, SESN1, MRPL52, RPL14, AUP1, CACNB2, RPS27A, HSP90AA1, RPL26L1, ACIN1, RPL34, PCBP3, RPL7A, GRK3, RPL13A, BZW2, SLC22A5, RPS14, SPEN, ADCY8, BTG2, RNASEH1, RPS5
Column: aba9869_Table_S3.xlsx-4-Unnamed_7
Caption: aba9869_Table_S3.xlsx

Genes (327): NCBP2, PAFAH1B1, FAM3B, MFF, REXO2, RAE1, GPR155, GRIN2B, SEPTIN4, SUMO3, TMEM9, SLC6A2, HPGDS, BAG2, ECE2, PBX1, RUNX3, OTOP3, WASHC3, H2AX, PICK1, TMEM179, RNF8, CCDC186, PABPN1, STON2, LAMTOR2, PCGF3, MRPL20, SBDS, MLST8, CRBN, FBXO7, PSMA4, ARHGAP1, SLC50A1, IRAK4, ZNF316, THAP9, TXN2, CDS2, HSPE1, ZNF711, PECAM1, CLNS1A, FAF1, RNASEH1, POC1A, SLC5A7, SMARCD1, STX6, PRUNE1, SLC30A9, MRPL38, RGN, TIGD1, NAXD, CCNQ, MSANTD3, ERAL1, TUBGCP5, NECAP1, CEP104, TMEM181, YIPF1, TRIM3, DDA1, AP1S2, WRAP73, DZIP1L, MPV17L, KMT5A, CDK9, ARL6IP1, UBL3, POLB, NPDC1, UQCC1, AP2S1, LYRM4, PXDN, EIF3I, CSTF2, DIABLO, NKIRAS2, MKNK1, BET1, ZNF362, MRPS11, KTN1, PFDN2, FBXO21, FKRP, IMMP1L, COIL, ALG11, EEF1A2, ITM2C, ACTR1A, YPEL5, VARS1, F12, SMNDC1, SEC62, PTBP2, MMP24, CAAP1, ARK2C, ARV1, ARIH2, UGT2B10, GRB14, PNN, CCDC198, WFS1, AGAP3, KIF3B, C8orf82, PEX12, GNB1L, MAP7D2, MYH1, FA2H, APOOL, EMC7, KLC1, PPP1R7, APRT, ABHD12, NUFIP1, VAMP2, C19orf47, NSMCE3, FLI1, ELAVL4, ATP6AP2, NOP2, PGAP3, NSRP1, PAM16, CFDP1, PCMT1, F8A1, ATP6V0D1, SRP14, RPS4X, PXK, TECPR2, CISD2, TFB1M, CSMD3, PTGES3, ITFG1, BRD7, CHMP1B, RHBDD1, HARBI1, DPP3, TMTC3, PIGN, SNX24, MRGBP, HSPBP1, FUT2, ARFIP2, SLC38A11, MTPN, GKAP1, GSTO1, TCN1, TMEM164, RMND5A, ARL4C, TRMT10C, C14orf119, NCK1, EMC3, RCHY1, SLC18A2, RINT1, UBE2E2, NARS1, CIB1, PUS10, KRTCAP2, SMC5, CACFD1, SAT2, CTNNB1, VAT1L, VMA22, QSER1, FKTN, OSBPL1A, SMC1A, SMC2, DNAL4, MAX, MDP1, CA10, PLEKHJ1, GABBR1, ISCA1, COX11, SEMA6D, GTPBP2, ATP6AP1, KIAA0930, AREL1, TMX2, TASP1, THAP2, KCNIP2, PDCD2, ENO1, EEF1D, MANBAL, SSB, NDUFB5, ADD1, TREX2, MACROD2, TSLIG1, RBMS1, ACSL5, GPI, DNAJA1, SUPT4H1, GABARAP, MSI2, ELP4, PRDX1, XBP1, SUB1, SPTLC1, TMEM167A, PSME3, CYB5B, PPP1R2, AGGF1, SERF1A, EEF1AKMT1, RFK, CHM, SMIM14, NEDD8, MRPL15, FTSJ1, DMAC2, CUEDC1, CACNA1G, BEND5, TUBA3D, B4GALT7, PCBD2, MALT1, TUBA1A, OGFOD3, ZMAT2, ZBTB14, TAFA1, NCBP3, HROB, HNRNPA1, HEMK2, DSN1, RNASEK, EXOC4, ARL2, MTRF1L, CRYAB, FBXL12, PAM, ACADS, PRPF18, YAE1, GLRX3, NOC2L, PMM2, AGTRAP, NAA20, CLCC1, PTS, UQCC4, IGF2R, MADD, METTL4, DMAC1, CYB5D2, RFT1, BABAM2, SCAMP1, TXNDC5, LSM2, PUS1, DCTN2, EPHA5, B4GAT1, ADCY3, TIMM23, EID3, SFMBT1, LRRC28, MGMT, PITPNC1, TMEM214, YEATS4, RNPS1, LSM7, COPS7B, SLBP, SIRT2, COA7, FAR1, PTPRN2, MIMS1, TMEM147, SYT12, GAA, PYCR1, TXNDC15, PEX19, TH, TRAPPC3, SLC30A7, TP53INP2, SCG5
Column: aba9869_Table_S3.xlsx-5-Unnamed_7
Caption: aba9869_Table_S3.xlsx

Genes (256): YARS2, GPR155, SPEN, B4GAT1, SH3BGRL, NOP53, HEMK2, UBL3, MTPN, EMC3, FA2H, TMEM165, GTF2H2, MUS81, RTF1, THAP12, TAFA1, GKAP1, TUBA1A, MRPL1, BCL3, AP2S1, ARL6IP1, KIF3B, ZBTB14, TMX2, NAF1, GTPBP2, TXN2, SUB1, GABBR1, MAP1B, PEX10, RINT1, FLAD1, NSF, GSTO1, PSME3, TRIM3, COQ3, CSMD3, UNC79, RBMS1, SNAP25, MTMR10, OMA1, ALG9, SERF1A, CRBN, CHTF18, CA10, IGF2R, TUBA3D, BEND5, TREX2, RPP38, LSM2, EEF1AKMT1, TMEM167A, CNIH4, SFSWAP, BAG2, SAT2, CIB1, UBC, DNAL4, CHEK1, LSM8, OSBPL1A, RNASEK, PRPF18, VARS1, TRNAU1AP, PES1, TUT1, PRUNE1, NECAP1, FANCD2, ARV1, PCMT1, NUFIP1, CACFD1, OGFOD3, ATP6V1C1, KIAA0930, BABAM2, PPP1R7, SMC1A, GLOD4, HROB, LSM12, FTH1, TAF1, COX11, KLHL38, MDP1, TMEM60, ATP6AP2, TP53I13, HSPBP1, ELOF1, GMNN, FBXO42, C14orf119, PPP1R2, MRPS11, B4GALT7, AK1, EMC7, UQCC1, PECAM1, ENY2, TXNDC15, ELAVL4, ZFAND1, NDUFAF6, MRPL15, RBM8A, GNB1L, KRTCAP2, SLC30A7, NSRP1, KIF13A, ARL4C, ELP4, FNBP1, EXOC4, SRP14, SYT1, TM2D2, GDPGP1, CPEB2, HELLS, HARBI1, DSCAM, NKAP, H2AX, CAMTA1, DYNC1I2, TMEM234, CYB5D2, ZNHIT2, CCDC51, SPTLC1, CDS2, MICU1, ZNF362, KAT6B, GAA, TIMM23, NCAPH, NOL8, MRPL20, UTP23, MINPP1, APEX1, ACTR1A, POLR1A, PTS, SLC38A11, CDKN1B, ITM2C, RGS7, TCN1, CAAP1, TIGD1, REXO2, DPEP1, PGAP3, PAQR4, CLCC1, GRB14, MRGBP, LRRC28, MRPS16, SUPT4H1, ARL2, PBX1, RUFY2, TTC17, SUGT1, SCG5, WRAP73, POLB, FBXO21, CSTF2, KANSL1, FKRP, RBM19, RPL10A, SBDS, PUS10, RCHY1, TMEM59, SLC35G1, STX6, ZNF800, PPP1R16A, IFT57, EID3, APOOL, TMEM164, KCNIP2, MYBBP1A, RNF121, TRMT10C, TECPR2, RAE1, PAFAH1B1, VTI1B, MKNK1, MSI2, MGMT, NPDC1, PTBP2, CHMP1B, SLC12A6, XBP1, PPP1R11, ACADS, CTNNB1, TMEM222, SERHL2, DTNBP1, DNAJC28, MRPS33, NKIRAS2, CCNC, UCP2, LSM7, CRYAB, MPV17L, SMC2, ZNF609, THAP2, MRPL38, AGGF1, SLC50A1, ATP5ME, RNF8, PAM, RPAP2, TSPAN31, F12, BIN3, SEC62, NFATC2IP, PPA1, MIMS1, FUT2, ADRB2, PPP4R4, ISCA2, PUS1, LAMTOR1, PIGK
Column: aba9869_Table_S3.xlsx-6-Unnamed_7
Caption: aba9869_Table_S3.xlsx

Genes (340): PRPF18, COX17, ZBTB14, NSF, C1GALT1, TSPAN31, SYNE1, AP2M1, PAFAH1B1, MSI2, TMA7, ADD1, C2orf69, IGF2R, CPEB2, DTNBP1, RAMAC, MRPL20, KANSL1, GRB14, FBXL12, TMEM167A, CACFD1, MARS2, TREX2, CAMTA1, KMT5A, LSM2, ATP5ME, PCMT1, FA2H, KIF13A, RUFY2, GABBR1, ANKRD17, NPLOC4, B3GAT2, ARL4C, IMMP1L, MOB2, GAA, CCNC, MANBAL, RAB14, WASHC3, SMC1A, CACYBP, ZBTB20, SUPT4H1, MAPRE3, MTPN, TAF1, NDUFAF6, CYCS, DNAJC7, AP2S1, PECAM1, TBX1, HSPA4L, CDS2, COPS9, MIMS1, RGS7, PAM16, CIB1, KCNIP2, C17orf78, CSMD3, CUEDC1, SYT1, HLCS, PDSS2, SKP1, FHIP1A, SLC30A7, SLC50A1, STMN4, PPP1R11, OGFOD3, TMX1, PAM, FTH1, UQCRH, TDG, CLCC1, SERHL2, CENPA, NECAP1, IWS1, FAAH2, TMEM59, TTC17, CACNA2D3, FBXO21, EEF1AKMT1, LTV1, ATP2C1, ABCA5, KIF3B, FAM32A, HARBI1, MRGBP, HMGB1, TXNDC15, YARS2, MADD, ACTR1A, TMEM164, TUBA1A, NDUFB7, TBL1XR1, SUGT1, ATP6V1G2, PCSK2, NPDC1, ARL2, UQCRB, LRRC28, CHEK1, GSTO1, ATP5PO, NTM, MBTPS2, AREL1, HSDL1, CCNQ, PITPNB, PGAP2, NAF1, MPPE1, SPTLC1, TAF10, CHMP1B, TMX2, TXN2, STX6, SCG5, H2AX, RBM8A, PPA1, AK1, F12, SLC6A15, SERF1A, APOOL, TTC19, CEP78, GDPGP1, RPL10A, ENO1, CTNNB1, ATP6V1B2, PTBP2, FKBP5, SIRT2, NKAP, ATP6V0E2, TAF2, TOMM22, MAP1B, MTMR10, MRPS33, ATP6V1A, SOD2, NFATC2IP, MRPL46, PEX19, NME6, RINT1, SAT2, GLOD4, COA7, C14orf119, UNC79, OMA1, CEP104, SBDS, OSBPL1A, NOP53, SLC35A1, VARS1, CHM, CAAP1, SLC38A11, ZNF316, APEX1, ELAVL4, LIN7B, CWC27, PGAP3, GRHPR, STON2, ELOF1, NAPG, ALG5, SYT11, COX20, NKIRAS2, PPP1R7, DSCAM, SLC30A9, HERC2, UBC, RAPSN, GTPBP1, SH3KBP1, HECA, CKAP5, NALCN, SETDB1, DNAJB2, TRIM3, ENSA, ATAD1, ADRB2, ATP1B1, TUBA3D, TUBB2B, CFDP1, TP53I13, RHBDD1, CNIH4, PSMG1, REXO2, POC1A, PRSS16, MACROD2, MGMT, ATP6V1C1, RCHY1, PAQR4, EMC7, EXOC4, ATP6V0D1, GNB1L, RPP38, TMEM234, POLR2L, TUBGCP5, RNF121, XBP1, MEA1, KIF1A, FKTN, RFT1, ERP29, BABAM2, ARL6IP6, DYNC1H1, NCAPH, PCYT1B, ITM2C, SNRNP35, LIPE, FAM13A, ALG9, CRYAB, ADCY3, ZNF800, SERBP1, DPCD, KRTCAP2, SLC25A11, PRUNE1, CHDH, FNTA, SEC62, POLB, PPP1R2, SNAP25, UBE2I, SLC35G1, EMC3, RNF8, PGAP1, SPTBN1, AP1S2, SPTLC2, TMEM147, SUB1, TECPR2, SSBP1, PSME3, APC, INPP5F, ELP4, PYCR1, SH3BGRL, FKRP, SLC6A1, LAMTOR1, TRAPPC3, PDE8A, RNASEK, THAP3, TCN1, DYNLT2B, TMEM165, MDP1, PTS, GTPBP2, KIF5B, TMEM53, CUX1, GRIN2B, AP1B1, EPHA5, NDUFB5, TM2D2, DYNC1I2, TUT1, ACADS, CNDP2, BUD23, LSM7, ATP6AP2, ENOPH1, MALT1, TAFA1, FLAD1, TIMM23, B4GAT1, CA10, ARL6IP1, PPP4R4, PPP1R16A, CCDC198, TMEM60, GPR155, DIMT1, DYNLT1, TSLIG1, MICU1, TRMT10C, VTI1B, USP3, GLS, SYNGR2, PIGK, SAMD12
Column: aba9869_Table_S3.xlsx-7-Unnamed_7
Caption: aba9869_Table_S3.xlsx

Genes (433): TMX2, CCNQ, DAD1, GUCY2F, EIF3G, PCYT1B, GGPS1, PSAP, NTM, BAIAP3, KLK2, TIMM17B, PKN1, EEF1A2, PPP3R1, SLC30A7, STX1A, C14orf119, ZMPSTE24, BPHL, OSBPL8, TMEM86A, SLC35A1, RAB3C, DMAC1, HSPA4L, TMEM63B, NPLOC4, DYNC1I2, ARL6IP1, PLA2G3, LZIC, GATA3, TSPAN31, MRPL51, KIF3B, TOMM22, ANKRD39, ADD1, ALG9, PLPP1, ATP2C1, CBR1, PEX19, RXRG, ATP6V0E2, CCDC102A, DMD, PRSS16, ACTR1A, IRAK4, MIMS1, ATP6V1G2, GAPDH, SCO1, EIF3I, HES4, SAT2, CRISP2, LMAN2L, PXMP2, PCBD2, PTPRD, TMEM208, NID1, NME6, DGKQ, AGTRAP, CD82, MAP7D2, PPM1E, PGAP2, TUBA3D, TMEM200A, DBR1, CANX, PHKG1, UQCC6, TP53BP2, POSTN, SYAP1, GOLGA1, PPP1CB, CKAP5, RPN2, MTPN, FUNDC1, TTN, ARHGEF17, TMA7, POLR1D, POPDC1, SYT12, TMEM234, MADD, TMTC3, FAXC, DGKD, PFDN5, FAM151B, GNAO1, LRP11, CPEB2, PDCD6, SFXN1, ERLIN1, FKBP5, RABL6, KCNC2, TPPP3, HDIP1, PATL2, SPTAN1, CIDEB, UTY, INPP5F, FBN1, CYFIP2, ERP29, HARBI1, GLRA3, PPP1R7, PAFAH1B1, SESN1, VAMP7, SUPT4H1, IQSEC1, OSBPL1A, MLEC, RTN4, MRPS11, FKRP, TRMT9B, NBEA, NASP, GNL3L, PLPP4, DUSP7, PAM, CCSER1, ATP6AP2, SCHIP1, DOC2B, UCP2, EIF5, CMTM4, ZNF609, MED31, GLS, CSRNP2, RUFY2, TM2D2, OTOP3, FKBP4, H2AX, TXNDC5, FAM110B, DNAJB2, SRPRA, FAM234B, SIRT6, SEPTIN4, FUT2, PAQR4, DDR2, TMEM53, SPCS2, AP1S2, DAZAP1, SERBP1, CLCC1, PLEKHH2, IDI1, NCS1, STMN4, EMC7, AQP4, PRKCB, SLC35F6, MSRB3, NECAP1, PDE4D, SRSF2, TECPR2, SSR1, UCHL3, RAB2A, TCP11L1, ADCY3, FLI1, ATP6V1C1, SDF2, RPUSD2, ATP6V1B2, PSENEN, ZFAND6, CHID1, OBSCN, DNM1, NGB, ACTN1, SELENOT, PTBP2, APEX1, CUTA, PCSK2, SCG5, NDEL1, MDP1, CADM2, RNF121, RNF144A, JAGN1, SMC3, NSF, ZNF182, HMGB1, SLC6A15, ROGDI, PCBP3, OXR1, HEMK2, EIF4G2, GSTO1, GNB2, MAP1B, RPS4X, ITM2C, SNX12, MYLIP, PLPP6, ANK2, CDS2, ARL1, TENM3, SLK, PLCB3, TMX1, DCTN3, GRINA, COA7, HSPG2, UBL3, SRGAP1, NBN, PITPNB, SYT1, ABCA3, GPR155, GDAP2, NARS1, ZDHHC23, UNC13A, HYCC1, AGPAT1, NCKAP5, SNRNP40, HSDL1, SLC50A1, FBXO33, PALS1, MLF2, KATNIP, WIPI2, RUNDC1, ACSL4, SF3B6, BSG, BOLL, UNC119B, RORA, ALDOA, SETMAR, YWHAZ, MPC1, SPTBN1, SPATA13, HLCS, NPHS1, BPNT2, PSMB4, DYNLL2, UBE2E2, SMIM21, CAPN15, SEC61B, TMTC1, BAG2, XBP1, OSBPL9, NAV2, LCOR, NOP56, FTH1, ARHGEF2, PTPRN2, C1GALT1, SH2D5, ZBTB20, KIF1A, UBXN6, KCNIP2, STK38, APLP2, SYNGR2, GPI, STOM, ODC1, DLG1, CHRM3, STON2, SYT9, PLD3, DYNC1H1, VAMP2, ZNF362, CNPY2, AP2S1, PIP4P1, SYNE1, NSMCE3, MFN2, DNAJC7, PBX1, FAU, ISCA1, RAB14, ZXDB, CSMD1, CNDP2, CELSR1, ERP44, CASK, SH3KBP1, STARD13, CHM, ATP6V0D1, MKNK1, GLA, SMAP1, SLC38A11, RCOR3, SPON2, HPSE, ABHD12, CNIH4, CYCS, KLHL20, CPLX1, YPEL1, ATP6V0B, CUX1, TMEM33, RBMS1, OGFOD3, DNAJC3, DSCAML1, TMEM147, SHF, CENPI, LPIN2, DNAL4, RAB27A, VPS37B, STX6, YKT6, TMEM181, DAGLA, TCN1, KLC1, TPM1, ATP5F1D, UQCC5, ENOPH1, ARL4C, SRA1, CEP20, TAF10, IGFALS, HYOU1, PLEKHM2, SOX2, IGF2R, TMEM184B, TSTD3P, ATP1B1, CDK5R1, CRBN, F8A1, BEND5, PTPRR, PKM, OGT, DNAJC12, APC, CADPS, LEPROTL1, FA2H, KIF2A, TMEM230, CACFD1, GRIN2B, SCD, CACNA2D3, SEC11C, EEF1E1, HMBS, TMEM60, UNC79, NADK, EIF3K, ARFIP2, PWWP2B, MGMT, CBX8, MFSD12, TRIM71, CALM2, STK26, B3GAT2, TSPAN7, PSME3, ATP6V0C, AMPD2, STXBP5, NKIRAS2, GLDN, NUPR1, LIPT1, UNC13B, PRIM1, SYDE2, SBK1
Column: aba9869_Table_S3.xlsx-8-Unnamed_7
Caption: aba9869_Table_S3.xlsx

Genes (1083): DNAL4, CHDH, CHRNA3, EHBP1L1, TSPAN31, SNRNP35, MRPL21, GMPR, ZNF534, SERF1A, FMC1, NOP10, HDHD3, C1QBP, RPN2, BPHL, CDK9, NDUFB2, RNF8, APC, COX16, GLRX5, AP2S1, TTC17, NDUFB11, ANKRD39, SUCLA2, UBL4A, ZNF235, UBE2L3, RWDD1, IL13RA2, TRNT1, TRIM71, RPS13, NUDT14, SGCB, ZBTB20, TMEM64, GGCT, MAK16, DKC1, PTPRN2, NDUFS2, TMEM203, ATP5MC2, SCRT1, POLR2E, SLC25A22, FAAH2, GSKIP, LENG1, DYNLT2B, CLNS1A, MGMT, RTN4IP1, FZR1, NSF, CCDC198, PNO1, FMN2, PABIR1, EPHA5, NUDT8, SLC25A3, ZDHHC17, RAB1A, FANCM, GSTO1, ACTMAP, TMEM245, SNRPF, TAF9, ADK, MFF, TUBA3D, F12, NPLOC4, RPL13, RBM18, GTF2F1, RNF7, STXBP1, ERP29, EIF2B2, TMEM164, HSDL1, MAP1LC3B, ATAD1, DNAJB12, ACSS2, SYT11, RPL11, MRPL32, DAP3, TBC1D16, RPA3, MANBAL, PHF5A, NDUFA6, CMPK1, UBE2D3, SRP14, MRPS24, ARL6IP1, IDH3A, GPN2, RPS25, MCTS1, GTSF1, FOXK2, DCTN1, YOD1, PSMA2, PPP1R16A, UQCRQ, NMRK1, CADM4, ATP6AP2, MRPS14, H2AX, PSMA5, FYRD1, COX11, ECHS1, KIF3B, IER3IP1, MRPL33, MAP1B, VBP1, AGFG1, SYT1, RABGEF1, RFT1, ARFGEF2, PNPO, THAP2, INPP5F, FTH1, AIFM3, MPHOSPH10, UBAP1, SRSF7, UCHL3, IDE, SNRPD2, PDCD2L, PDCD10, PRDX6, MED25, RALA, CDC37, SIRT5, PGAM2, TIMMDC1, TOMM40, ALKBH7, NT5C3B, GNPNAT1, HTRA2, INAFM2, REEP1, GRHPR, RNF146, MRPL28, RUSC2, MANF, TIMCC, GPR155, WASHC3, DMRT3, NHP2, ALG5, PRMT3, SIRT2, RUNDC1, PEBP1, PAWR, ACLY, SSBP1, SDHC, TMEM14C, DIPK1C, MRPS35, PSMA4, GINS3, SGPP1, WDR74, POLR3H, ZBTB14, RPS28, COA8, NAA10, EXOSC3, SOD2, CHCHD3, TKFC, KCTD9, NDUFA10, UGT2B10, PLPP6, CEP78, LYPLAL1, LSM2, C2CD2, SDR39U1, CUEDC1, STX8, CAPRIN1, STXBP5, AAGAB, STEEP1, SERHL2, SACM1L, MRPS18A, PDXK, PSMD9, MACROD2, RNF181, COMMD2, CHCHD1, RSPRY1, DCTN3, UNC79, SLC30A7, MRPS30, ASIC5, HLCS, MTOR, ACO1, ATP5PF, MED17, NCAPH, COG6, TMEM11, CIAO3, HSCB, SNAP25, CYC1, PPCDC, MOB2, C1GALT1, RAMAC, USPL1, PFDN6, BET1, ATP6V0D1, NDUFB8, SNRPD3, MOB1B, SDHA, BCL11A, VPS33A, DHX38, NDUFB6, GAPDH, FAU, MLEC, RPS5, PAM16, SBF2, NDUFB10, GPN3, FIBP, TMEM234, ALDH3B1, CAPZA1, CYB5R2, MRPL27, MINDY3, TRAP1, TUFM, PRSS16, HMBS, GLO1, LIAS, TPRG1L, ECI2, COPS4, ZNF182, SARNP, SFXN2, SEC61B, EFCAB10, CUTA, PCSK2, ATP9B, NDUFS5, ATP5F1E, RHEB, COA7, TXN2, CPTP, YKT6, COX4I1, NDUFS4, TM2D1, UBR7, MRPS17, RBM8A, NMD3, GTF2F2, THUMPD1, WDR48, SF3A3, B3GAT2, SNRPG, THOP1, FKTN, MPC1, SF3B4, TCN1, TANGO2, PRKAA2, CHP1, SF3B6, PIGM, CYB5B, SYAP1, HPSE, ROBO1, SPAG9, AREL1, BOLA1, C2orf69, LGALS12, RNF25, PTGES3, PMPCB, ATP5PO, PRDX1, THAP4, SPTBN1, NSMCE3, ANAPC10, RPL35, B4GAT1, PITPNB, PEX19, CNDP2, NKRF, TXN, SPR, MRPL51, SPTLC2, PSMG1, PDCD6IP, LSM4, TRAK1, ANKRD17, KIF5B, CCT6A, EIF1AX, SFXN1, NDUFS6, ARL4C, STRN3, RCOR3, SERBP1, TBX1, ATP5F1B, SMNDC1, SEC24C, EIF4E, PDCD5, GNB5, COPZ1, MTIF3, LSM6, MPPE1, RCHY1, MED18, HPGD, APPBP2, FAM32A, SNX12, TSPAN7, POLR2F, CACFD1, MTRES1, ZCCHC7, GLS, OGFOD3, MRPL44, BCCIP, PBDC1, FGF18, NDUFAF4, MYO18A, RNF11, MBTPS2, GUCY1B1, MRPS22, MRPL9, RPSA, ACP1, MAP2K1, ISCA2, ARMH3, HEMK2, KLHL20, NDUFV3, IMMP1L, MRPL10, HSPA4L, ATP6V1F, MICU1, EIF3I, SRP9, SMN2, DHPS, ATP6V0E2, ACTR1A, AP2M1, THAP12, SPOCK2, SLC66A3, HDIP1, MAP3K7, DNAJA1, SLC22A3, MRPL54, TRAPPC3, L3MBTL2, NDUFA7, ATP5IF1, FKBP5, CIB1, SLC50A1, CCDC59, UBE2G2, EIF5, NDUFB3, RPP30, RBMX2, ENOPH1, MARS2, NDUFA12, SUCLG1, HIGD2A, ATP6V1H, FXN, MTMR10, IFRD1, DCTN4, CCNC, MINPP1, TIMM13, SUPT3H, TMEM230, TSNAX, PRPF18, USP3, PIEZO2, FAM234B, SLC25A26, UNC119B, YPEL5, SNRNP25, FBXO42, CBR1, SPTAN1, ACO2, PGS1, MRRF, APOOL, EIF3J, PPP1CC, DYNLRB2, BRK1, VMA22, SLC25A36, POLR1D, PHKG1, POLR2C, TSN, MYL6, DPM3, VTA1, DGCR2, DMAC2, COPS9, QPCT, ARHGAP39, PSMB4, AURKA, EIF4H, DCTN6, ATP6V0A1, MTFMT, CHMP3, MICOS10, PFDN1, POLR2L, ATP5F1C, DNAAF5, USP7, CNOT11, PTGES2, SCAMP1, WARS1, NRG2, MED7, PCNA, SMIM21, SBDS, DNAJB2, AGTPBP1, TBCB, PSMC1, SGTA, FBXL12, PLEKHJ1, CA10, TRAPPC2, TMCO1, MRTO4, PPP1R36, SUGT1, LAMTOR2, PGAP2, GET3, MYL12A, HPS4, IFT52, CHM, SNIP1, NUTF2, RIC8B, GSTZ1, ABHD12, SDHB, LAMTOR1, RGS7, TACC1, ARF6, LIN7B, HPGDS, EXOSC6, UQCR10, STMN4, ELOVL6, ATP6V1G2, CREG1, NALCN, MRPL46, LIPE, DIMT1, MRPL24, RUFY2, CASK, SH3GLB1, PI4KA, UBE2C, NDUFAB1, ELOB, UQCRH, NUP58, NAPG, PLRG1, ACTR3, NCKIPSD, DHODH, DTNBP1, SLC17A9, GAK, PDHA1, KPNA3, BABAM2, CDC27, CCT2, COX5A, RPL4, HSPD1, SLC35A1, PHPT1, EEF1G, MRM2, NLE1, ROGDI, SLC6A15, VAPA, PHB1, SH3BGRL, TXNDC15, DCTN2, TEKT1, TSPO, CWC27, GAS2, MED30, CRCP, RBM34, UQCC4, NDUFA9, APEX1, PGGT1B, ATP5MF, B3GNT5, CEBPG, MED6, NFU1, UQCRB, BRD3OS, DDX5, UROS, EIF2S1, VPS53, ALDOA, POLR2K, CUX1, DSN1, OCIAD1, PRKCSH, RPS2, ARL8B, TUBB2B, LSM8, LARS1, PSMD1, COX6C, NEDD8, PPP1R11, TAF10, EIF3G, MAP4K3, MRPL15, DMAC1, CS, INPP5J, UBE2E2, MRPS21, MAIP1, STAM, MTHFD2L, NDUFA2, ARL2, DLD, NDUFC2, CANX, RPS11, EYS, CZIB, HPS3, SPCS1, ATP5F1A, IDH3B, TMEM208, HSPE1, POSTN, PAQR4, SRPRB, CCDC32, PSMD11, TMEM242, CDK2AP1, NOLC1, ALG2, MRPS33, PSMC5, MRPL57, DALRD3, MICU3, MCM9, NAXD, VDAC2, PPA1, MICOS13, PMPCA, GRTP1, UQCR11, IWS1, PPP1R2, ACTG1, GDI2, LYRM4, TSR3, TARS1, ALPL, ATP6V1C1, PRDX5, C8orf33, CMC4, PCMT1, PXK, MRPL20, SNTG1, NUDT21, CAB39, PIH1D1, IFT20, SLC38A11, CSMD1, ATP6V1A, MRPL34, MRPS12, ZMAT5, SMIM14, PDCL, CISD2, ADIPOR2, RABL3, SLC3A1, MDH2, RPUSD4, MRPL18, MAP3K12, ECPAS, ADSS1, TBC1D7, CDCA7L, CHST11, UFM1, MRPS28, GOSR1, HARBI1, ATG3, TTC39B, UQCRFS1, OXA1L, EIF2A, PFDN2, CHMP2A, TTI2, NDUFA5, MRPL23, DAD1, POLG2, MRPS25, MRPS7, RPL5, MSRA, MRPL22, MTMR3, CERS6, GRB14, HSPA9, WDR37, FNTA, MRPS16, DENND10, MRPL14, RNF144A, GPSM2, DR1, VPS28, TRAPPC6B, EIF2S2, MDN1, SMDT1, BORCS8, TDRD1, CCNH, JAGN1, ATP6V1B2, PIGA, PCYT2, ATG4D, FBXO9, KPTN, LAMP1, LRP11, GDPGP1, PSME3, HMGB1, VARS1, IMMT, PAFAH1B1, MRPL58, MSI2, COMMD10, ZFAND1, TP53I13, RNGTT, HBS1L, TUBGCP5, MRPL48, BOLA3, GRINA, FAM177A1, PCBD2, YJU2, NDUFAF2, CKAP5, TRAPPC13, NDUFS3, RRN3, PPP4R4, TUBA1A, CHCHD2, C17orf78, ELP4, KPNA6, COPS7B, THAP9, CAPZB, PIP4P1, TUBB3, COQ7, NDUFB5, TIMM23, LAMTOR4, TMEM70, PPIL3, DERL2, BOLL, GMNN, TSLIG1, NCK1, MRPS5, CSNK2B, URI1, POMP, FA2H, UQCRC1, RHBDD1, TSFM, DDX39B, CHMP4B, ODC1, CIAO2B, UBE2G1, AKT3, PNKP, UQCRC2, UCHL5, SETMAR, NUDT19, RTRAF, COX17, SEPHS1, BORCS6, AK6, COQ3, THAP3, SLC25A11, LPCAT1, MRPL42, UBE2I, CNPY4, UBL5, MALT1, DPCD, RPF1, EEF1AKMT1, AK1, PIN1, NOP53, MRPL55, PAGR1, SSU72, PET100, ATP1B1, ICA1, NUBPL, TPI1, MRPL12, SPATA20, PPP1R8, EIF4B, PRDX3, PELO, MRPL1, TMA7, FXYD3, RFC1, KRAS, VTI1B, EIF5A, UBE2V2, KGD4, SNAPC3, IPPK, NARS1, ELOF1, PGAP3, TFB1M, TIMM22, SNU13, DTD1, DHDH, ATP5MG, DNAJC7, GGA1, ACOT13, NCBP2, EIF2B5, ATP5F1D, GLUD1, TCP1, ZNF133, TRMT10C, AHCYL2, RPLP0, BLOC1S1, GTPBP2, TCP11L1, UTP23, SLC6A5, PPCS, MMAB, SPTLC1, GRPEL1, SLX4, COX20, MRPL11, FKBP4, SFMBT1, DCTN5, VMA12, IDH3G, CCT3, MAPRE3, OVCA2, VTI1A, FARS2, GTF2A2, SLC27A4, CDS2, MTPN, MDP1, MPHOSPH6, CCNQ, TMEM222, DCTD, TRMT44, ABCA5, AASDH, TOMM22, UFC1, CRYAB, ADD1, TBL1XR1, ARPC5, NDUFS8, PSMD13, INO80B, TMEM59, TWF1, C1D, ZFYVE19, CHMP1B, NDUFB7, PPP2R1A, NDUFB9, REXO2, ARL6IP6, NGDN, TRNAU1AP, PYGM, PSMA1, ENY2, CFDP1, USP14, CARM1, SLC35E3, FAM162B, MRPL13, HERC2, TAF12, RAB6B, TBCC, SRSF2, MIMS1, AP1S2, PGK1, NOB1, ENO1, IGF2BP1, SPRYD7, STX6, SLC30A9, SSR1, EXOC4, LAMTOR5, CAMTA1, COX10, WDR70, MEA1, SDHAF2, PDCL3, CEBPD, RNASEK, RPL18A, FARSA, GLOD4, TIMM9, ANKRD40, FBXL16, FLAD1, ABHD3, PSMA8, DCPH1, CYCS, MRPS18C, OSBPL1A, KCNA2, NDUFA1, BORCS7, GRIN1, COPS2, NCAPG, BLOC1S2, CACYBP, CLCC1, NECAP1, RAB14, RMND5A, PCYT1B, PAOX, ADISSP, TRAPPC2L, DYNLT1, PSMD7, SCO1, PPP2R5D, DLST, RANBP1, USP9X, LPCAT3, PHB2, NFATC2IP, TTLL5, PUS3, INO80C, USP46, SLC25A1, LZIC, SDHAF3, ATP5ME, POLR3GL, NKIRAS2, ARMC1, PLEKHM2, SELENOM, HDLBP, CEP104, MRPL45, VPS29, SIRT7, EIF2B3, TMEM177, FHIP1A, B4GALT1, PYCR1, ACYP1, SAP18, FEZ2, SAT2, TOMM7, TPRKB, WDR44, FBXW5, SLC6A1, UBE2QL1, RIOK1, SEC11C, TTC1, PTS, LPIN2, SLC20A2, SYNGR2, MRPL30, RPS29, AMPD2, ADRB2, GH2, KIF1A, LZTR1, RPS27L, TIPIN, CHMP5, DYNLL2, BBLN, FKRP, RPS18, RABGGTB, WDR43, MEN1, NAA50, SKP1, FASN, TMEM53
Column: aba9869_Table_S3.xlsx-9-Unnamed_7
Caption: aba9869_Table_S3.xlsx

Genes (467): OGFOD3, PIGK, ATP5F1A, PLD3, PCYT1B, RFC1, BAG2, DAZAP1, POPDC1, SCAMP1, OSBPL1A, MPDZ, KIF13A, RUFY2, ATP13A3, MSI2, SNAP25, GMPR, SLC25A35, ABCA5, ATP6V0E2, ATP6V1A, AK6, RAB3C, FSTL5, OXA1L, PPA1, FAM13A, RBMS1, OXR1, SSR2, NALCN, GAS2, SDF2, REST, FLVCR2, NTM, TP53I13, MMGT1, ATP6AP2, CYB5R2, TM2D2, AGA, DNAJB12, MRPS23, SLC39A7, GDAP2, CRISP2, SYS1, SLC8A1, ATAD1, TMEM242, NPC1, ITM2C, PLA2G12A, UNC119B, RBFOX2, PMM2, PGM2, ARL4C, STIP1, STON2, ABHD16A, GPAT3, NRG2, SSR1, TXNDC5, SGCB, COMMD2, CANX, SMYD4, SLC18A3, USP3, TMEM14C, HSPG2, TIMM23, MADD, GPM6B, RFT1, CCNQ, SLC35G1, TBX1, KCNH7, TCN1, TMEM164, HSPA5, MAEL, CTSD, POC1A, UBXN6, ACSL5, CYB5R4, IGF2R, RPN2, DERL1, CHID1, CPLX1, BORCS7, SCYL2, NDUFB5, PLA2G15, UQCC1, DAD1, AGTRAP, SUCO, TMTC4, UGT2B10, PGAP2, RAB32, EMC3, DPP10, ATP6V1C1, ATP6V0A1, DYNLT1, GSTCD, DSCAM, DLG1, USPL1, GSTO1, PPP2R1A, TMEM208, LGALS12, CUTA, DCTD, SYT1, FKTN, DUOXA1, AGPAT1, STMN4, TOMM22, MOB2, METTL25, MRPL34, TMEM65, COA7, TMBIM4, TUBA1A, ATP1B1, CDKL4, ARL8B, PSMF1, ELOC, OBSCN, SYAP1, UBE2H, HERC2, SLC30A7, RNF113A, TCP1, XRCC6, TBC1D14, MICU1, DUSP3, CACTIN, LEPROTL1, PDHA1, GPR155, ATP6V0C, ALG5, SLC35A3, TMEM53, CEP78, MBTPS2, REEP5, TUBB2B, KGD4, TRAPPC3, CBR1, STT3A, SERHL2, RER1, HACD3, TMA7, MEF2C, SYT11, THAP9, PRKRIP1, TSPO, CADM2, CDK5R1, PXK, RAB14, PLXNA4, CDS2, VAMP7, ATP6V0D1, SPCS3, FAM151B, SULF1, CHST11, ATP6AP1, TUSC3, TIMMDC1, CYC1, CHM, PSMB4, GADD45A, CNIH4, MYH1, LDLR, SCG5, ZFAND6, GABBR1, PGAP3, EMC7, CHAT, PTPRN2, ZMPSTE24, NKIRAS2, TMEM64, HNRNPK, MPDU1, TOB2, DYNLT2B, ATP6V0B, ATP6V1F, SLC30A1, EXD2, TMEM35A, XBP1, ARPC3, CTSV, ACP7, BCAP31, TMEM161B, SYNGR2, PGF, PCOLCE2, NCLN, WFS1, HSDL1, DBI, CUX1, CILK1, ABCA3, VDAC2, CSMD1, PLPP4, ATP6V1B2, PITPNC1, TMEM130, SLC9A8, MCC, APC, YIPF1, ALG9, ADAMTSL3, TMEM170A, IRAK4, CACFD1, RET, EMC10, ORC4, LPCAT1, SPTLC1, DYNLL2, NUMB, EEF1AKMT1, IDI1, TECPR2, PTS, TIMM50, LPGAT1, MRPS18C, ELF2, ANXA7, TMEM60, SLC1A2, SYT6, HSP90B1, TIAM2, NGDN, ERP29, SCAPER, AFG1L, TMEM230, SUGP1, PPP1R2, TMEM9, TECR, TREX2, WDR83OS, PLIN2, LPCAT3, FTH1, TMX1, FA2H, SPCS2, KIF1A, SRPRA, BSG, PLCB4, TMEM50A, RPS28, STK38, DNAJB11, SELENOT, RASGRF1, SYNE1, PLPP6, ERC2, KCNK9, HLCS, TMEM258, KCTD16, MFSD6, MGAT2, TTC17, LMAN2L, SGCZ, HSPA8, ADCY3, TMED9, RGS7, TMEM63B, C14orf119, FAT1, ICMT, ATP2C1, SAT2, ARHGAP20, ERGIC2, TMEM11, LPIN2, AP2S1, TMCC1, FAM234B, SYT4, UBXN4, HARBI1, CPTP, TMEM165, STX6, POMP, CCZ1B, GRB14, CERS6, SLC50A1, TMTC3, ADD1, SLC17A9, SPCS1, REXO2, RHBDD1, TMEM222, PPCS, KIF5B, ELOF1, SLC41A1, PIGP, ABHD12, CREG1, RFK, TRMT9B, NRXN3, MANF, MDP1, ACADS, SLC5A7, LAMP1, RPUSD2, FAAH2, GPHRA, CYCS, SLC25A19, PMPCB, SNTG1, CNPY2, SEC11C, AGPAT3, ADK, EPHA5, KCNIP2, TMX2, GLRA1, NSF, APLP2, VMA21, B3GAT2, FHL2, HBS1L, PSAP, ZRANB2, LMO1, ACSS2, FBXL12, FNTA, SMPDL3B, MLEC, GNPNAT1, MAPK8IP1, GTPBP2, NBEA, GRIN2B, ATP6V1H, EIF3K, PDE8A, HPSE, SEMA6D, MRPL10, FKRP, NEDD8, JAGN1, SOD2, NDUFA10, NETO2, SH3KBP1, TTN, NDUFA13, NDUFC2, QPCT, TOMM20, ELAVL4, DGAT1, H2AX, EIF3G, CSRNP2, AHCYL2, PCSK2, TXN2, DPM3, INPP5F, SLC6A1, AP2M1, SNRPF, TM2D1, RNASEK, C17orf78, ARL6IP1, EMC8, WRAP73, PLEKHA5, MIMS1, TOR1B, DDR2, UNC13B, PYCR1, B4GALT1, ERAP1, TREH, GPR107, CNTN3, PRSS16, PPP6C, CHRNA3, MAPK10, PUDP, SRGAP1, SLC66A3, KCP, ZNF177, WDR47, PAQR4, TMEM214, MFSD12, CIDEB, FBXL16, BLMH, SYDE2, CAMTA1, KLHL17, SPOCK2, INPP4B, ATP6V1G2, CIB1, ACTR1A, MRGBP
Column: aba9869_Table_S3.xlsx-10-Unnamed_7
Caption: aba9869_Table_S3.xlsx

Genes (130): NPC1, PEAR1, MTUS1, GUSB, GSTT2B, SELENOS, YBX1, ISOC1, GLUL, HPCAL1, SLC6A13, TANC2, SLC36A4, HACD2, AQP1, HPGDS, CA7, ABHD3, TSPAN11, DAB2IP, PLCXD1, CD82, TVP23A, ANXA11, MARK2, TNRC6C, CD63, TIMP3, DPEP1, GDI2, CPAMD8, CKB, VAT1L, CMTM4, APOD, SLC13A5, ABCC1, RCN2, CHI3L2, STOM, SEMA6D, FOXRED1, CYB5B, TET2, VEGFA, CRYAB, IGSF9, SSR3, CYP3A4, AGRN, FOXP4, HOPX, EML1, ALX4, ATP13A3, FTHL17, CHKA, EIF4EBP2, PTP4A1, MYO6, PHLDB2, ACHE, PLSCR3, NR1H3, SLC1A2, COL6A5, KCNJ12, LOC102724652, ARRB1, XDH, GLMP, ATP1B2, TBC1D24, PSPH, TMBIM6, SLC17A5, TMEM82, PIP4K2B, HES1, PLXDC2, NT5DC3, PHGDH, A2M, GRINA, SLC50A1, CHRNA10, CTSV, RBFOX2, POLR2H, PLIN2, NOVA1, PHF10, GPX4, VLDLR, PRDX6, RHBG, SOD1, B3GAT2, NDRG3, FLI1, METAP1D, ABLIM1, SLC6A1, ACP7, TUBA3D, MGST1, SMYD4, OGT, DENND5A, KIF2A, ACP2, GPCPD1, PTPRD, AAMP, ABAT, SESN1, FANCD2, ANPEP, PRDX1, ROS1, PLOD3, AQP12B, TMEM179, WBP2, FAXDC2, LYPD5, RAB3IL1, ALDH1A3, SLC2A1, LOC400499
Column: aba9869_Table_S3.xlsx-11-Unnamed_7
Caption: aba9869_Table_S3.xlsx

Genes (124): FAM135A, APOD, POSTN, KCNJ12, DUOXA1, TUBA3D, RPL32, TMBIM6, YIF1B, HGSNAT, CD82, PLSCR3, TET2, GULP1, BIRC5, LOC400499, ABHD3, ABHD12, RPS16, FLI1, KLKB1, ENTPD5, MTUS1, CPVL, SOD1, M6PR, EIF4EBP2, PIP4K2B, RAB3IL1, PHF10, UNC93A, TRHDE, VEGFA, HPCAL1, CMTM4, GPCPD1, SELENOS, AGRN, AASDH, COQ3, ALK, MANF, WBP2, GSTT4, GNAI2, TMEM179, PPIB, PEAR1, ARRB1, RPL28, SLC6A1, SLC50A1, GPX4, POLR2H, ALDH1A3, TMEM82, CD63, FOXP4, FTHL17, HSP90B1, PRDX6, TSPAN11, CYB5B, ALX4, AGTRAP, MPDU1, ERLEC1, MGST1, COL6A5, FGFR2, PHGDH, SCD, TMEM86A, ACP7, CTSL, CPAMD8, GLUL, FAXDC2, DENND10, TM2D1, PLOD3, PHLDB2, CTSV, NPC1, FASN, HM13, DPEP1, OXSR1, UGT2B15, ISOC1, LYPD5, HACD2, RPS3, STOM, PTPRD, TBC1D24, SSR3, SLC1A2, PPT1, A2M, HSPA5, GPT2, SLC39A9, PLCXD1, CKB, LRP2, SLC17A5, ATP13A3, CRYAB, ANPEP, ENDOU, CYP3A4, IGSF9, CHI3L2, GSTT2B, NT5DC3, XDH, TMED2, ABAT, ECE1, TMED10, ANXA11, HPGDS, GRINA
Column: aba9869_Table_S3.xlsx-12-Unnamed_7
Caption: aba9869_Table_S3.xlsx

Paper: PMC7438095 (part 2 of 3)
